Paper: PMC10599805 (part 16 of 18)
Gene lists read by software from the paper's tables and supplementary files (Rummagene). Names were converted to human gene symbols, whatever the organism studied; row order is not kept.

Column: res-133-791-s002.xlsx-Hybrid_I-II_Myonuclei_DEG-Cluster_1
Genes (827): MAP3K14, HTR2B, OVOL2, SPPL2A, SLC38A2, NDUFAF6, RPA3, ZNF780B, QRSL1, IMPA2, HSPB8, FHIT, FILIP1, ZC3H7A, EEF2K, SMARCD3, BCL6, ACSS2, AZIN1, SYNE1, DLG2, KTN1, AKAP6, SPIDR, AGL, ESCO1, SLC29A1, GSE1, TNNC1, CERS5, TAF1, POLR1C, CES3, PRKCQ, CCDC32, DUSP1, CACNA2D3, ABCA5, GTF2I, NT5C2, HS3ST5, PER1, PKD2L2, ZNF706, RIGI, LPIN1, ASB11, TBC1D8, NRG2, ANK2, ACOT11, DRC8, HSPB1, CFAP61, SLC16A3, DGKD, SUGCT, TPM3, MYL1, TEAD1, ALK, TTN, CRIM1, COL14A1, MYCBP2, SPOP, DCAF6, ANKRD28, TTC19, COQ9, ZNF385B, NRIP1, RORA, MPC1, MOB3B, SCAPER, CXXC5, RNF122, CCSER2, COX6A2, ADAM9, AIG1, CTNNA3, ATP6V1F, SAMD4A, LMO7, YARS1, TMEM38A, MPRIP, AMPD3, TNNI2, MAGI1, CDH15, ACAT1, MYOM1, IKZF2, CYSTM1, MPV17, NDUFB9, CMYA5, CALCOCO1, PPP1R3C, BLCAP, CDR2, ZNF638, MYL3, PTPN4, JAZF1, RAB1A, SLC9A8, ICA1L, TLE4, ACACB, PKN2, TXLNB, HIPK3, PNPLA7, HNRNPDL, FLNC, ESR2, GPATCH8, ALPK2, MCL1, BACH2, AMOTL1, BCAS3, FHL1, AHCYL1, FANCC, MED13, RYR3, FRAS1, TDRD3, P4HA3, TRIP11, NCOR2, SLC4A4, PARN, FOXO1, RHOT1, PPP1R3A, MAPRE2, SLC25A33, SPATS2, MTX2, PER3, MAPT, OXNAD1, PDE5A, FHL2, ABCB4, KLF10, MEF2C, DHRSX, SRSF5, SPATS2L, SLC25A12, RXRA, CAP2, RILPL1, GHR, CA3, ASTN2, ATP8A1, KLF13, PIGB, ZNF710, PPFIBP2, KIAA0408, MCF2L2, SH3GLB1, IGF2R, SRL, GTF2F2, SBF2, SLC22A5, ANXA11, XIRP1, LGR5, CYP2J2, STAG3, VGLL2, SFXN4, PUDP, ETS2, RAB40C, IGF1R, SH3BGR, SACK1B, MAN2A1, MFGE8, USP28, BCO2, PIK3CB, RBM24, HDAC9, SEMA3C, YIPF7, SBK1, MACROH2A2, PMP22, MARK4, HNRNPU, SEMA6C, RHOBTB3, KIF1B, C14orf39, ABCC4, ABRA, HADHA, PABPC4, MAML3, ANO5, PEBP4, ANKRD39, RNF213, TESK2, USP54, TFEB, CDK8, ASB18, LRIG2, SLC19A2, PIK3R1, MYH7B, AQP4, STK40, RPS27L, PDLIM5, WNT9A, RFFL, ICE2, PDK4, CKMT2, MBNL1, BLVRB, ARHGEF12, VWA8, MKNK2, TRIM13, CSRP3, NT5C3A, OSBPL8, PPP1R27, JAK1, PLXNA2, TMEM131L, HSPB7, IFNGR2, ESRRG, ZHX2, HIVEP2, CEP85, ATOH8, MRS2, ESR1, HOOK2, DST, TMEM38B, RBMS3, CMSS1, REC114, OTUB1, ZNF608, EMG1, KMT2C, CNBP, ANKH, TXNIP, ENOX1, EYS, LRRC38, XPO4, FBXL17, NREP, MAX, QKI, TEAD4, MLYCD, TTLL11, COX11, PTPRG, XPO1, PDE4B, DEPTOR, KLF12, TPD52L1, KCNJ2, NRG4, UACA, CKM, RAP1B, TPM1, CERS6, SGCG, ITGB6, LCOR, EIF1, SCP2, MBNL2, NEB, LMBR1, MTSS1, E2F8, JUN, GREB1L, SNAPC1, RBFOX2, STRIT1, GPI, ADAMTSL4, CISD1, CPEB4, PLCB1, ENDOD1, MITF, N4BP2L2, ASXL1, PDE4A, TRIM7, PAM, PTPN11, ACTN2, OSBPL1A, JAK2, AGBL3, ZFP36, NOS1, TNS3, MAN1A2, HIGD1C, IFT43, TAPT1, IFT81, LAPTM4B, MAMSTR, CACNA2D1, TNNT1, PPP2R3A, PFKFB3, MYLK3, RUSC2, EPN2, FOS, TNRC18, SAMD8, FEZ2, TMEM266, AAMDC, ZNF827, TTC39B, ATP5F1A, DLAT, PTRH2, ABCA6, SQSTM1, PTEN, TNNI1, SETX, TXNDC11, TNNC2, TBL1X, EXOC6, MROH7, BEST3, TRIM54, KLC1, ANKUB1, CLCN1, ZFHX4, CELF2, G3BP2, RRAD, XIRP2, EPC1, MYOM2, CUX1, AMPD1, LRRTM3, IRS1, TECR, GABARAPL1, ACTA1, UVRAG, SSH2, DOCK4, MAPRE3, JPH1, ABCA9, FBXL13, MBP, NDUFS1, ATP2A2, ARHGAP18, NFE2L2, GBX1, ARMH4, LRIG1, ANKRD9, SEMA6D, HK1, FHOD3, GCLM, H3-3B, POPDC2, BCL2L14, SLC25A26, TRIM72, KLHL30, MECP2, MIA2, REEP1, ARF4, FGFR1, UBTD1, PDE8A, ZSWIM6, AKAP13, ACADM, NFE2L3, BCKDHB, SACS, FNIP2, ANKRD23, RIF1, SQOR, DNHD1, ITIH6, TCEA3, SGCD, ZSCAN31, TLE1, MYOM3, TEP1, SYNPO, PLEKHM2, ASB8, PI4KA, NEDD4, KLHL31, CAMTA1, CDK19, GRB10, HERC1, ME1, ATP1A2, PPP6R2, NR6A1, ANKRD17, AUTS2, PDE4D, TMEM63B, NFYC, GAS2, SLC43A2, NME9, SMURF1, CEP68, B3GNT5, IL12RB2, SLC27A1, TRIM63, POLR2A, NR4A1, ATP1B1, KIF21A, KCNQ5, CRK, INPP5B, MYO1E, FAM222B, TBX15, NEK10, ANK3, GATAD2B, CBX1, ATP2A1, WDPCP, GRIP2, SMTNL2, DOK5, SMG1, PPARD, PDXDC1, PPM1D, CDC42EP3, SH3BP5, COQ10A, ARRDC2, FYCO1, GALNT2, SLC16A4, FGD4, CYREN, AGBL1, FOXN3, KCNN3, PTPN3, ARPP21, MSI2, PLCD4, MAP1LC3B, EIF4ENIF1, ILRUN, HES1, RAPGEF1, ELL2, FKBP5, CADM2, SLTM, YAP1, LRRC7, MDM2, PDE7A, NR3C1, ABCC1, PLAAT1, PTPRQ, ASB5, KCNMA1, PDE3A, PRKACA, SRA1, ATF1, CASTOR2, ATP1B4, MPP7, TBCK, ATP6V0A1, GPD2, SNAI3, FBXO40, SMYD1, TMCC2, IL17D, EPS15, RNF157, PCGF5, ESYT2, SUN1, TMEM65, TMT1A, TCAP, LMOD3, PCNT, NBEAL1, SFMBT2, SF3A3, KDM2A, FLRT2, NQO2, DYRK2, DIP2C, MDH1, TTC3, PLN, MDFIC, BACH1, DGKZ, PPP1R12B, RASA4B, LRRN3, GRIK1, ZNF516, STARD13, HNRNPH1, ATG7, SPRED2, PLEC, MYBPC1, TMEM182, PPM1K, ARL17B, RIN2, RUFY1, ILKAP, LDLRAD4, CPT1A, PRKCE, CD302, SDHA, ASB15, ABCA10, ZFHX3, DPF3, ZNF106, TULP3, MYH7, MAP2K6, PALMD, RRAS2, BAG3, ZCCHC2, RBFOX1, MAP4, GOSR1, EPC2, ADCY9, ABLIM2, SGMS1, MEIS1, CBFB, CPEB3, HBB, YWHAE, B4GALT5, DIAPH2, UMAD1, SPTB, FASTKD1, LRRC39, MCEE, LRP4, CEMIP, YPEL1, RAB11A, CEBPB, KBTBD12, GLRX, DAPK2, BZW2, PPP1R10, ST3GAL2, MICU1, MCU, GNPTAB, SFMBT1, NFIC, USF3, CYB5R1, FHIP1A, LDB3, VPS13A, ARHGAP10, KCTD8, WIPI1, PAIP2B, MT1X, HEMK1, UBE2D1, CSTPP1, OIP5, SLC7A6, HNRNPM, MAP4K1, PARD3B, GTF2IRD1, VDAC3, LATS2, HIVEP3, RERE, MIDN, RORC, LARGE1, APPL1, EML1, PCMTD1, RDX, MB, ITPRID2, ETF1, FBP2, TMEM135, ASB10, LRRC2, UBC, RNF144B, CCDC12, TOM1L2, NHLRC2, ACSF2, PARD3, SLC60A2, ULK1, PPP2R5C, ANKRD11, ENPP5, SCAI, C10orf71, ANGPT2, EGR1, TCF7, ALPK3, HIF1A, ZNF423, EIF4E2, SLC11A2, FOXP1, TECRL, MAFG, SNAP23, DTWD2, ACVR1, AKAP9, LIFR, APOBEC2, SLC24A3, RBL1, NEO1, MYO18A, MGST3, USP2, CD99, FOXP2, SLC25A36, NFATC3, ERAP1, ERBB4, CCNYL1, UPF3A, R3HDM1, BTG2, PDLIM7, ABCG1, ANKRD1, MTUS1, NDUFB5, NNT, ABCC9, SMAD7, TBC1D22B, MYL2, UBE2QL1, PPFIBP1, DNAJB1, STK17A, DTNA, ANGPTL4, KPNA3, ECPAS, HADHB, MYL11, CD36, FSD2, SMCO1, EFCAB13, SLC22A4, KLHL41, NCOA1, SPOCK1, PFKM, FNIP1, CASQ1, ANAPC16, EGF, PADI2, SMAD9, SEC13, PPP1R13B, PGM5, TPM2, MYOT, FTL, AOPEP, CAND2, ZNF680, GPSM2, SOBP, VCP, LPP, MLF1, PPFIA4, TRIO, HECTD2, IGFBP5, YBX3, NFE2L1, KCP, TMEM108, MYL6B, MTFR1, FAM184B, ANKFY1, IP6K3, HDAC4, ELF2, FREM2, CDH13, HIBADH, TXNRD1, ID1, WNK2, ABCA1, MLXIP, CUEDC1, AMD1, NAA15, DYSF, PATJ, LIMCH1, BMERB1, PPP1R3B, CAT, CLIC5, IL6R, ERCC8, PPARGC1A, EMC3, SLCO5A1, ACTN4, TNNT3, MAP3K20, TULP4, RASGRP3, PSMC1, RBM20, HADH, RCSD1, PKNOX2, TRAK1, SLC7A6OS, RTN4, ARHGAP6, CLTA, SOX6, STAT3, ADGRA3, ANGPT1, PAPOLA, MACROD2, GPD1L, IER5, PPDPFL, HMGN1, SLC16A10, SGCA, DLGAP4

Column: res-133-791-s002.xlsx-Hybrid_I-II_Myonuclei_DEG-Cluster_2
Genes (745): TNNC1, CDH13, MAPK1, PDCD6IP, DGKZ, CENPP, S100A1, ECHDC1, REEP1, NFYC, PLIN5, SQSTM1, MRTFA, RHOBTB3, MLIP, JARID2, SEMA6C, OBSCN, SCAPER, ANO5, KCNMA1, PIR, ATP5PF, HDAC4, RYR1, GLIS3, CLIP4, GLUL, FLCN, RPL26, SYNPO2L, PPM1L, SOBP, CADM2, RRAD, RPL23, PRRX1, PREP, ACTN2, TAF1, FNIP2, FARP2, GREB1L, PPP1R27, LCOR, PRKCQ, ZC3H14, MCCC1, DCAF6, ATP2A1, RPL7, ALPK3, ZMYND8, RPLP0, MAPK8, OIP5, SUN1, BAZ2B, NAA16, PAM, ZMYM4, GPAT3, CEP128, FILIP1L, DPH6, ZNF106, CDK13, LRRFIP1, MEF2A, ACACB, MECP2, IFNGR2, MBP, SRL, PIK3CB, RACK1, NRG4, ANKRD36C, AQP7, TEAD4, ANKRD9, LTBP1, CSRP3, PRKAA2, RIF1, LRRTM3, RAB12, PRPF40A, COQ5, KTN1, BMERB1, UBE2H, GDAP1, KHDC4, SMARCA2, SORBS1, TRIM55, SESN1, RASA1, TPM3, VPS13C, NDUFB9, MTUS1, MCU, CKMT2, CD59, ATP11B, ARHGAP10, TMEM178B, UTY, FOXO1, ADCY9, FHIT, TRIM63, MYOM1, XPO4, TMEM233, ECHDC2, FGF13, SPATS2L, ZNF780B, ESRRG, TNNI1, MIA2, NEK7, HDDC2, OSBPL8, ZSWIM8, CAMK2G, LPP, MTERF4, NDUFAB1, G3BP2, NKAIN2, CEP95, BCL2, AOPEP, TCAP, ZXDC, SMARCAD1, PRKCE, CACNA1S, DNM1L, ADAM17, ABCA10, SLC22A3, EGLN1, CBR4, ZCCHC2, SRRM2, TRIM72, MYO5A, NCALD, ABRA, KDM6A, RASSF8, RALGAPA1, SFMBT2, PDLIM5, MSI2, NFE2L2, GHR, TOB2, RPS27, ACTB, SLC7A6OS, NR3C1, ZFR, FTL, CASTOR2, GRB10, PDLIM7, BICD1, SLC44A2, RTN2, PTPRS, ASPH, ACADM, SNRNP70, WIPF3, FBXO40, ZNF680, BLCAP, ABLIM2, JAK1, COMMD10, TMTC1, TNNC2, TMEM135, DLST, SOD2, FANCC, TNNI2, SLC22A23, VPS45, RPS19, KLHL31, CYREN, SLAIN2, SFXN5, EMC3, CMSS1, MYH14, SF3A3, USP14, PIK3R1, SGCG, RPL3L, PLCD4, ERBB4, ACTG1, PPP1R9A, MLLT10, CERS6, EIF5B, CMYA5, WDR37, AGL, DMD, CDC16, RPS5, PIBF1, NT5C2, PPARGC1B, HSPB1, ANKRD26, ABCC1, RNF38, SLC16A10, IGFN1, CDK5RAP2, ARPP21, AP1G1, ZMYND11, SCMH1, TRPM7, PDE4A, ACOT11, THADA, CDC42BPA, KCTD8, EEA1, RPL12, PARP6, TRMT11, CASQ1, PTPN4, EIF2A, SLC22A4, ZNF431, ROCK1, FRAS1, PLEKHH3, WNK2, ANKH, GTF3C1, MPC1, MGA, FRYL, SNX13, HECTD1, TARDBP, HSPB8, MYBPC1, MBD5, ADGRA3, RPL13A, MYH2, GNPTAB, ANK1, MYLK3, H3-3B, LPCAT3, PEBP4, RPS13, FOXP1, EGF, PHKA1, DIAPH2, HADHA, PDE7A, KIF21A, WSB1, MYH7B, HOOK3, MAP2K5, ACSS3, MYH1, TNNT1, AFF1, ANKUB1, AP2B1, ATF2, FAM168B, GPHN, ADAMTS19, SMG1, RAB11A, PPFIBP1, TRAK1, SCFD2, SLC25A37, NEDD4L, ITIH4, HHATL, CSPP1, ABHD18, MACROD1, SPEG, HDAC9, RPS6KB1, C11orf58, HECTD2, TSPAN7, CBLB, IL1RAPL1, STX16, CREB5, CEP85L, FGGY, NEK10, AHNAK, SSH2, SIPA1L3, C14orf39, PGAM2, PTEN, MT1X, XPO1, SLTM, DNAJA4, ZNF385B, KDM7A, TBX15, SGK3, SEMA3C, MYL3, TTN, PDK4, NREP, ARHGEF6, SLN, CLYBL, UBFD1, ARIH1, TNK2, ANKRD39, EIF2B3, SMYD1, AKAP9, MYO18A, INPP4B, RREB1, SPIDR, KMT2E, MPHOSPH8, USP25, UBE2D3, STAG3, MIB1, VPS8, PCCA, GABPB2, PTPN14, ITCH, CRIM1, GBX1, PFKM, HMG20A, FCHO2, MTSS1, PUM3, SPECC1L, SORT1, ESR2, SMARCD3, MDM2, ACTA1, CCNC, TMEM120B, HNRNPU, PCGF5, DLG2, RUNX1, RNF214, ANKS1A, BACH2, SUPT3H, IL6R, MYOT, ASAH1, TMT1A, ZER1, OXNAD1, PPM1K, ALPK2, SLC1A3, PGM5, HGSNAT, MAMSTR, BMPR1A, MGST3, MYO9A, ZSWIM6, PLEC, KLF13, RAB11FIP3, PHF20, ACADVL, SLC24A3, SCARB2, WDR70, PPDPFL, NRG2, RNLS, GRIP2, FRS2, DDI2, NKTR, SLC60A2, ICE2, USP54, RFX7, FSD2, TBC1D8, JAK2, PRKCH, UBE2E3, RPS6KC1, CACNG1, TMEM108, ABCC4, CYB5R1, COLQ, AHDC1, HNRNPH1, IDH2, PKIA, MAPRE3, RBL2, PDZRN3, R3HDM1, PTPRK, PNISR, ZFX, ARHGAP21, RBL1, PFKFB3, SPOCK1, BACH1, IP6K3, ARHGAP6, PDXDC1, TUT4, CA3, ARID2, BNC2, CAMK2D, RNF122, TRIM7, CUL3, ZMIZ1, COL4A4, ST3GAL1, SHLD2, RPS26, POM121C, CFAP61, SH3RF2, CPSF6, SLC16A4, ARMC8, SBK1, MPHOSPH9, RBFOX1, NCOA1, TECR, PALMD, ZRANB3, RBM25, ARHGAP32, LRRC8D, SLC29A2, PLPP1, FBXL4, HBB, RPS15, CNOT1, FUBP3, NFAT5, CLIC5, TPM1, MORC3, HOMER1, SEPTIN9, ANKRD23, ANAPC16, RCOR1, FHOD1, ATP2A2, TMEM38B, DPF3, USP37, SIRT2, DGLUCY, GALNT2, AKAP1, NUDCD3, MROH7, TAF3, ACSL1, PRPF40B, USP53, TMED5, ZNF609, GPT2, DDX10, WDPCP, TNNT3, GMPR, MYH6, POLA1, RASGRP3, ERCC8, XIRP2, SRSF5, ASAP3, ATP1B4, COQ9, PHKB, TIAM2, PHKG1, CDC37, CDR2, NPHP1, PSAP, OPTN, SETX, DPYD, EPHB1, SOS2, COL4A3, RPLP2, MCPH1, TARBP1, FEZ2, RPL23A, PTAR1, MYOM2, FOXO3, UBR1, STARD13, MAML3, MDH1, ZNF652, G0S2, ABCA1, NSRP1, NIN, INO80D, SUGCT, EXOC6B, DLGAP4, TP63, EYA4, KIAA0586, FBXL17, MPP7, CYSTM1, SPTB, KBTBD12, FLNC, ZNRF2, HBA2, STRIT1, SLC8A3, ANKRD1, ARID1B, ZBTB16, SMG6, COQ8A, MPC2, MYLK2, SCAI, KCMF1, SH3BP5, RSRP1, LUC7L, NEB, DHRS7B, RIN2, ATP8A1, UBAC2, FNBP1, TOP1, ABCC9, C1orf21, EEF1A1, MYOZ3, MAPRE2, ITGB6, TERF2IP, PM20D2, LMCD1, RYR3, RBFOX2, EPM2A, RBM20, SLC20A2, AP4S1, PTPRQ, DENND4C, VEGFA, FKBP5, SLC16A7, RPL37A, DRC8, MYL2, TSC22D1, PTPRG, MAP3K14, WTAP, SELENOW, RPS3, MAX, SH3BGR, ARPP19, RPL11, EHMT1, ZC3H7A, MICU1, TCF25, PILRB, GTF2IRD2B, TNIK, ATRX, RBX1, PDE4DIP, AGBL1, UBXN2A, CPEB4, RHOT1, TTC7B, PER1, ASAP1, PYGM, SUCLA2, SETD2, AMPD3, UQCRC2, ATG7, CCNT2, SNTB1, SPATS2, ADAMTSL4, BIN1, MFN2, NCOR2, LIN52, SLC19A2, PLEKHM3, CUTC, KCNQ5, USP9Y, LAMP2, PDE5A, ITGA7, ENPEP, ARHGEF10L, CEP112, NRIP1, FOCAD, RPS28, RPL31, MYL11, ASB5, KIAA1671, NCOA2, SPPL3, MYBPC2, ZNF875, UPF3A, SIX1, ZHX2, FLRT2, FBXO22, ATOSA, UBC, FAM133B, DES, MYH7, SOX6, HADHB, TNKS, ARHGEF7, NR6A1, FHL1, YBX3, RELL1, MYOM3, MFGE8, SLC35F5, ARID5B, GSE1, SACS, EIF4B, GPD2, ABHD3, BDP1, TMEM65, NDUFB1, RPL41, HOOK2, LRRC39, EHBP1, PPP2R5C, RPS8, FOXP2, GOLPH3, KIAA1328, OSBPL6, RB1CC1, GAB1, ABLIM1, BRD4, ESR1, IL12RB2, LPIN1, OTUD4, TMEM38A, SLC7A6, SAMD4A, TEAD1, CAMTA1, PPARGC1A, PPP1R3A, CABIN1, N4BP2L2, MB, IFT81, PDE4B, ELL2, APOBEC2, RBM26, SRSF4

Column: res-133-791-s002.xlsx-Hybrid_I-II_Myonuclei_DEG-Cluster_3
Genes (966): TNNC2, SEC14L2, ADK, COBL, PRKCE, COQ8A, NME9, SLC25A42, PTPN3, DIP2C, TTN, CLIC5, RSPRY1, MAP1LC3B, LRIG1, TIAM2, DDX17, UACA, RBL1, CLCN1, MPV17, MAP3K14, PALS1, NAALADL2, PPP1R12B, FRAS1, TRAPPC10, DUSP1, ATP6V0E1, ANKRD16, CCT3, NCBP1, CRYAB, DST, SPEN, YWHAG, MIER1, IFT172, HBA2, CTNNA3, CDK8, ATP2B1, SH3D19, CAMTA1, REV1, HMGN3, CARS2, MYL11, MAPRE2, DYNLT1, IL17D, IKBKB, BEST3, BLCAP, MIA3, HSP90AB1, VEGFD, HBB, SLC9A8, NREP, QKI, TRAK1, TTC19, CHCHD10, DRC8, ME1, CPEB4, COX5B, NPHP1, HNRNPH1, SF3A3, EGR1, MYOT, PTPN4, ATP6V1F, ELMOD3, RNF213, GPSM2, NDUFB9, NFATC3, CREBZF, FGFR1, PITPNB, NFE2L3, HK1, TCF12, TMEM117, NFIC, TMEM38A, GHR, BSG, SMTNL1, STK40, APPL1, TPM1, MYOM3, CEMIP, GPATCH8, CEP68, CREB1, SH3GLB1, CKM, PGM5, ABTB2, PPP3CA, TEAD1, MRS2, LCOR, FOXO1, GALM, AGBL3, SGCD, FEZ2, RPS6KA5, SLC60A2, DNM3, UQCRB, SRL, GTF2IRD1, ADAMTS17, TMEM131L, PATJ, ANK2, FOXP1, ABCC9, E2F8, C10orf71, CDH13, DNAJC19, CEP350, RORA, AGPAT3, CACNA2D3, ACAT1, NUP98, XIRP2, DNAJB1, SMPX, RBM20, SEMA6D, AZIN1, SRSF2, STK17A, CNOT1, CYSTM1, UBE2H, LRRC2, TSPAN3, RRAS2, RHOBTB3, TCEA3, GAB1, UBC, KCMF1, FBP2, SH3PXD2A, NBEA, MYH2, KCNQ5, TRIP11, DECR1, MYO18A, PLEKHH3, NOP58, ACOT8, EGF, RYR3, ANKUB1, CYTH1, UBQLN1, MT-ND3, FBXO32, TMEM38B, MB, WASHC4, CELF2, LPP, CEBPB, GPD2, SRA1, GALNT2, PLCB1, CENATAC, HES1, AKAP13, HADHA, KMT2C, ELL2, ACTR1A, ACADM, AKAP9, TAF1, CHD7, PRKCQ, ANKRD28, SLC10A7, ZFP36, COX20, TCF7, TMEM182, PPP3R1, LDLRAD4, COX11, OVOL2, PDK4, SEC13, MTSS1, IER5, SACS, TEF, ASAH1, SBK1, MACROD2, PHF12, TXNIP, MON2, TMEM164, VCL, FKBP3, USP13, AMOTL1, SLC49A4, EYS, ZFHX3, FNIP2, ZSWIM6, MTREX, MTIF3, TMEM108, AOPEP, ZNF516, DNAJC2, COX4I1, OIP5, DLAT, PSMA7, NR6A1, H3-3B, NDUFA8, MROH7, PIK3R1, PCM1, RAP1B, SLC22A4, HSPB1, SMTNL2, ASB5, GAPVD1, SIX1, ATP5F1C, VPS45, HYCC1, WNT9A, CUTC, NNT, WIPF3, AKAP6, PPARD, BCL6, TXLNB, TUG1, BMERB1, PKN2, LIAS, KLHL28, NR4A1, CD302, KAT8, MDH1, FLRT2, RBFOX2, HIF1A, HSPB8, SGMS1, FSD2, BCAS3, SMARCC1, RCSD1, TNRC6A, ETF1, RASSF8, FAM219A, PPP2CB, IFNGR2, POLR2A, TCAP, COPS5, KDM3B, CFAP61, TMEM165, ZNF827, SMAP1, PDE4D, KCP, AQP4, PPFIBP2, SRSF4, TTLL11, RAB21, ABLIM2, COQ9, STAG3, RBM39, RUFY1, ATP2A2, ATP1B4, LMOD3, EIF1, TEAD4, CACNG1, KLF13, IFT43, GBE1, SOX6, RAB6A, ESYT2, SORBS1, NEB, STAG1, GSN, BACH1, SYNE1, STK3, BCO2, HIVEP2, CXXC5, PPP2R3A, LRRC37A2, MRPL14, GOLGB1, KCTD8, ACOT11, JAZF1, CTBP2, ELF2, USP2, TCHP, LRRC38, GAS2, MAP4, MRPL19, GABARAPL1, EXD3, SFMBT2, CADM2, ABCC1, ITGB1, ZXDC, ATF1, WIPI1, GRIP2, WWOX, PHKG1, WDPCP, PPDPFL, SOS2, CSRP3, GCLM, CEP83, ELL, WHAMM, R3HDM1, FOXN3, ZFAND3, ZEB2, ZNF706, CEP85L, HIPK3, FHL2, RTN2, TOP2B, DLGAP4, ADCY9, OGA, AVL9, NCOA1, OPA1, WNK2, NMNAT3, ATG7, ZNF490, MITF, LSS, AFF4, KCND3, REEP1, ERC1, TNRC18, B3GNT5, LPCAT3, ZMIZ1, GSE1, CFAP70, ATP5ME, PPP3CC, ATP8A1, ZNF782, MT-ND1, MLXIP, RAB40C, RFX3, RNF144B, LARGE1, ANO5, ECI2, COL4A3, CHURC1, SLC15A4, ECPAS, SH3BGR, AMD1, RPL3L, ATP5F1D, RCHY1, RNF168, SUFU, ATOH8, PKD2L2, ARHGAP10, CKMT2, PM20D2, MT-CO1, DGKZ, PLGRKT, PPP1R3C, ARHGEF12, FLNC, KIF1C, HADH, MPP7, ASB8, ART3, SLC7A6OS, PPARGC1A, MT-CYB, MCL1, MPC1, DOK5, IMMP1L, CD47, MAFG, GADL1, ANGPT2, PPFIA4, IL12RB2, BZW2, RHEB, MAMSTR, CYP2J2, PDLIM7, PALMD, SYNPO2, UPF3A, SHLD1, GOLM2, MTLN, SACK1B, TP63, ACTA1, EHMT1, NAPA, CPED1, SSH1, ERBB4, KCNJ2, MAX, SCAI, PEBP4, FILIP1, RAD23B, XIRP1, GRIK1, VPS13A, SMURF1, RTN4, BNC2, NAA16, ZC3H7A, WAPL, CAMK2D, DNAJA4, OSBPL8, LAMA2, HACD1, SGCG, SDHA, ILRUN, PABPC4, CAP2, ARIH1, AHCYL1, UBE2G1, SYNC, DLG5, KIAA0408, PPP6R2, VCP, HSDL2, HDAC5, FHL1, SPTB, SMYD1, TECRL, HERC4, PADI2, CALM1, ETS2, MYBPC1, NBPF26, PAM, TRIM7, HSP90AA1, TXNDC11, NHLRC2, RAB11A, NRG4, NDUFS7, LYPLAL1, ZNF146, GBX1, UVRAG, TAOK3, ATP5MC3, RIF1, COX6A2, RAPGEF1, RNF157, LRRN3, TIMM17A, ASTN2, HNRNPDL, MAN2A1, FANCC, SLC43A2, SECISBP2, PDE8A, CHD1, HERC1, KLF10, ASB15, FAM184B, HOOK2, PABPC1, ACSS2, NARF, NUP214, G3BP2, TESK2, FNIP1, TMEM65, CYB5R1, TRPM7, YAP1, DYNC2I1, ATP1A2, TXNRD1, MYLK3, NISCH, MGST3, NFATC1, MAP2K6, QRSL1, MYOM1, LRRC39, ABCG1, NOS1, SRSF1, KAT2B, SLC25A12, VWA8, FOS, HFM1, MYL3, USP49, ARPP21, HIBADH, SIK2, FGD4, FKBP5, TYW1, EXOC6, AGBL1, ZNF638, GGT7, CHD6, CAVIN4, MYL2, FAF2, FARP2, CACNA2D1, SCARB2, CERT1, CHP1, ARNT, SQSTM1, TECR, SLC25A36, BMPR1B, NR2C2, SSH2, APOBEC2, HIPK2, ITCH, IFT81, C4orf54, TFEB, FBXL17, DYRK2, MYH7B, AAK1, ABCB4, NCOA3, DDX60L, CALD1, RAB11FIP3, SLCO5A1, HEMK1, DHRS7B, KCNS3, MYLK2, PLEKHM2, SLC25A33, RHOA, CEP85, MT-CO2, SYNPO, PI4KA, STRADB, TNNT1, SHPRH, SGCA, CEP128, ACTN2, TRIM72, PLCL2, EMG1, LPIN1, ACADVL, FAM149B1, VDAC3, INSR, IBTK, PDE5A, ITGB6, FBXO40, SARNP, RERE, MT-ATP6, ALPK2, SFMBT1, USP46, SPDYE1, IDE, IGF2R, AGL, CDH15, ZNF106, PDIK1L, SESN1, CWC27, VGLL2, GPD1L, GLRX, RDX, DEPTOR, ANAPC16, CCDC63, PPM1D, CPEB3, L2HGDH, FILIP1L, OXNAD1, ORC3, SELENOF, CD36, THSD4, RGMA, PLN, MDM4, CLASP2, RNF11, STAT3, OGDH, GPAT3, MCF2L2, WBP1L, HP1BP3, FTL, PPP1R3A, B4GALT5, PARVB, UBE2QL1, SRRM2, SAMD8, ZC3H12C, ZBTB16, SETD2, GON4L, MT-CO3, AGAP1, RBM24, SPOCK1, OCIAD1, MT-ND2, NDUFS1, PTRH2, WDFY1, KCNN3, IGFBP5, PDE4B, STAMBP, MACROD1, ZFHX4, NRG2, GRB10, PDE7A, ACVR1, HNRNPU, CCDC12, EPS15, STAU1, AAMDC, ACACB, RASGRP3, RBFOX1, PTPN11, UBE2D2, EPHX1, TLE4, ZNF710, SLC2A12, COXFA4, FBXO34, RCOR1, MYO1E, CASTOR2, SLC16A10, FOXP2, LZTFL1, MSS51, SRSF5, AHCYL2, SOCS7, COX10, ERAP1, BTG2, ST3GAL2, CA3, NDUFV1, HIVEP3, KIF21A, ALPK3, FBXW7, CREB5, PDZRN3, EPN2, CRK, MEF2C, TRIM54, ATP5F1A, AFG2A, PIR, PARD3B, NEK10, ANKRD23, TBX15, CCSER2, GTF2I, CHCHD3, BAG3, TSC22D1, TLE1, SEMA3C, ITPRID2, TNNT3, BCL2L14, DICER1, CISD1, COQ10A, PHF8, POLR1C, ABHD3, RIN2, CUEDC1, ANKRD26, SLC25A4, ABCA1, NDUFB8, ERGIC1, ENAH, IL6R, LIMCH1, COX7C, TDRD3, MAPK1, MCPH1, MTUS1, TNPO3, CLTA, CRIM1, SUN1, LRIG3, ANKRD9, PHIP, ARF4, RAB1A, CPT1A, SAMD4A, TNNC1, ESR1, PPP1R10, ZNF385B, ZNF423, VDAC2, TBC1D1, PHF21A, STRN3, NFE2L2, LATS2, CNOT6L, JUN, CTIF, FREM2, HSPA9, ATP1B1, PFKFB3, TNNI1, AMPD3, PCMTD1, LDB3, RNF38, MYH7, THRB, MDM2, ARMH4, HDAC4, ABCA10, AMMECR1, ZFPM2, NKTR, SLC11A2, FBXL13, CAV3, KLHL31, TRIM13, CCNYL1, SLC3A1, TMEM135, IP6K3, STX5, STRIT1, DOCK4, TSG101, MRPS5, MYL6B, PER3, SOBP, TTBK2, POPDC2, UBE2D1, HDAC9, CMYA5, WWP2, HNRNPM, CES3, RBM26, EIF4E, SFXN4, SNX21, SMAD9, COP1, YBX3, PPARA, PLXNA2, ADSS1, ASB18, MAPK8, STARD13, TANGO6, RUSC2, CMSS1, ADAM10, MIA2, MFGE8, ATP5F1B, ANKRD39, ITIH6, SLC7A6, USP24, XPR1, PER1, IMPA2, SMARCD3, JAK1, ULK1, BACH2, ZHX3, DYRK1A, TBC1D5, DENND2C, YWHAE, LMOD2, JPH1, AUTS2, DPF3, BLTP3A, MARK4, SRRM1, NDUFAF6, TJP1, SYNCRIP, AASDH, TPM2, CBFB, AIG1, DIAPH1, PRRX1, PDLIM5, ANKIB1, CPT1B, PFKM, NFKB1, MICAL3, PAIP2B, PPP1R27, PIK3CB, MAK, MT-ND4, DHRS7, EMC3, MAPT, ANK3, PLAAT1, XPO4, ICE2, CBX1, MBNL1, MBNL2, MCU, PSMA3, RTN3, SPAG9, DGKD, PTPN1, DTWD2, SLC22A5, ARL17B, VPS13D, ZMYM4, EML1, SIRT2, SEMA6C, BBX, ESRRG, AAGAB, PNPLA7, PPFIBP1, SPPL2A, CUX1, GRB2, RNPC3, RHOT1, KCNMA1, PKNOX2, RRAD, PARD3

Column: res-133-791-s002.xlsx-Hybrid_I-II_Myonuclei_DEG-Cluster_4
Genes (1039): TNK2, AP2B1, C11orf58, TMEM233, UBR1, BLCAP, ANK2, PEBP4, TMEM108, FHOD1, KCNMA1, RPL18, MGLL, TIAM2, BSDC1, TRPM7, MAX, NDRG2, ANKS1B, DPF3, COX6C, ABCC9, HSDL2, CCAR1, BMERB1, SGK3, POPDC3, ITPR2, ASB8, COXFA4, PTP4A2, TBC1D1, CFDP1, SLC49A4, TTC28, RPL31, FOXP2, AP1S2, PIK3R1, DNM2, HIPK2, RABGAP1L, TYW1B, CEBPB, TNRC6A, GLRX, MYLK3, TSPAN3, EIF3J, ACTN4, PRKRA, PTPRK, PRKCQ, CASTOR2, REEP5, TPT1, RPS6KA2, SCAPER, MACROD2, PDK4, PLPP1, AKT2, RTN4, RNF213, TUT4, PCMT1, ATP2A1, ZNF814, PSMD1, PCNP, AGBL1, UBAP1, PGM5, SUB1, CLOCK, ATG7, PLEC, COG4, LARP4B, CS, ARPP19, OTUD7B, EGF, PDE5A, NRP1, GHR, RFX3, EGFR, IBTK, CEP350, PPP1R27, IFNGR2, ANKRD27, PYGM, EML1, MB, NIBAN1, MEF2A, SYNM, RNF122, PPP1R12B, MRPL33, GPBP1, NISCH, EPS15L1, MTFR1, SMYD1, UTY, CRK, EIF4G2, CYSTM1, NDUFA5, SIK2, TNNT1, CDH15, NPIPB5, DENND4A, HSPB7, ZNF462, ACSL1, AP1G1, NDUFS2, LRRC41, MAPT, MT-ND4L, PKD1, RTN3, MPHOSPH8, RPS26, MBD6, MYL6B, WNK2, SORBS3, RNF13, PACSIN2, UBC, GAPDH, UBA52, ESRRG, DOP1A, STARD7, FOXN3, PLCD4, ZCCHC17, TSEN15, OSBPL9, MED13L, MYF6, PTPRM, PREP, IFRD1, B4GALT5, RNF150, OARD1, TSPAN7, KLHL23, ATF6, DYRK1A, BCAS3, FGGY, HMGN3, AHNAK, CSRP3, XPO4, FOXO3, SLC7A6, TAF1, SIRT2, CRLS1, ITGB6, PCBP2, MAN1A2, GPATCH8, SRSF10, ZKSCAN1, WIPI1, KDM7A, SCP2, MYOZ2, PTAR1, LAPTM4B, BTBD1, FOXO1, MYOT, TRIM13, PPP2CB, LRRC39, SEC13, TRPS1, DUSP26, HLCS, TAPT1, SYNPO2, SKIL, ARHGEF12, ZBTB44, THRB, SMYD3, OAZ1, CDC42EP3, VGLL2, CLN5, PDXDC1, ARNT, PTPRQ, ORMDL1, FEZ2, ACSS2, MYL2, FLRT1, ASAP3, HNRNPDL, DDX3X, ACAP2, TTN, RPS6KB1, TTC19, TSC22D1, S100A1, ADNP, RBM20, NOS1, ANKRD26, ASB2, PUM3, KCNQ5, FOXJ3, ROCK1, CELF1, C1orf21, EMC3, CALD1, RPL38, TET2, POLR2J3, TPR, NEDD4, YAP1, ZNF385B, ANKRD2, ABL1, ARHGAP5, TBC1D4, ATP2A2, SLC7A6OS, KPNA1, PARN, MYO1E, FOXP1, PCNT, RPS24, EIF3E, RHOQ, ZC3H14, FHL2, WDR33, MYH7B, TNPO3, DES, TCEA3, ME1, MDM2, PEBP1, FAM193B, DENND5B, DYSF, VDAC2, HDAC8, MFSD11, STT3B, RAB2A, RPS23, NCOA3, ZNF44, SIAH1, RABGEF1, SEC62, RYR3, BZW2, CYB5R1, MPC1, SGCA, UBN1, SESN1, NUP88, RPS27L, MYL1, POU2F1, SLC16A4, ZNF706, KLHDC2, SORBS1, IQCH, ITIH4, YPEL2, CFAP61, LRRTM3, TRIM63, ADHFE1, GGT7, CHCHD2, G3BP2, MSRB3, SRSF3, RPL22, PLCL1, ENSA, PRKAR2A, VPS13D, NAALADL2, ITCH, XPO1, MUSTN1, TBCK, MN1, NAPA, ZSCAN30, CNBP, TLN2, CLYBL, CFL2, RPS29, PPP2R5C, FUBP3, RPS14, SSH1, COX14, STIMATE, MAP2K4, MKNK2, HMG20A, ASB14, ST3GAL1, ROCK2, CAPZB, SNX13, H3-3A, ZNF106, NDUFS1, PHTF2, PPP1R3C, LIFR, HSPA8, STRN3, VTI1A, GSE1, RCOR3, NR2C2, NCOA6, BLTP1, KALRN, OSBPL6, CNOT7, RPS7, MYOM3, BNC2, MAP4K5, MIGA1, OSBPL11, TRIM7, CRADD, FREM2, MYOM1, ARGLU1, CERT1, MPP7, SACS, HOMER1, SLC9A8, NPHP1, KCTD20, NRIP1, RCAN2, TPD52L1, HNRNPR, COX20, AHCYL2, PER2, NEO1, NT5C2, ABLIM2, MFGE8, POLR2A, CDC73, RBFOX1, KIZ, PPP1R12A, MTFMT, SVIL, CMSS1, MT-ND4, MECP2, PTPRG, RNF157, GATAD1, RNF149, NDUFS7, AFTPH, FAM219A, IQGAP1, KAT6A, TMEM38B, MORC3, RPL27, CAVIN4, SOBP, CSDE1, CEP170, SOS2, NDUFB5, IMMP2L, GCFC2, SLC2A4, FXYD1, COQ8A, ZNF565, TARS3, PHKG1, RORA, RHOBTB3, IL3RA, USP53, ZNF609, SAMD4B, UBE2E3, MAGI1, CFLAR, HDAC5, NACA, ZCCHC2, MYL11, MAPK1, FOXK1, TSTD3P, RPL28, ART3, RAB11FIP3, RPS18, ATP5MG, FTO, PSMB1, ACTA1, HEXA, RAPGEF2, ACADM, RPTOR, SRRM2, TMEM65, MDN1, NDUFC1, SFPQ, STRIP2, NDUFS4, TBX15, DGKZ, PICALM, UBB, ZRANB2, FKBP5, WNT9A, RPL23, CD36, KIF1C, RPL15, EEF2, GOSR1, PPP6R3, LAMA2, MYO18A, ATP5IF1, RASA4B, ATOSA, TXLNB, SCN1B, AGL, LRPPRC, ALKBH5, RPS6KA3, ENO3, ZNF493, TANK, UBE2G1, NKTR, SOD2, MIA2, CNOT6L, PI4KA, HERC3, ZNF532, NFE2L1, PDE7A, SYTL3, ENAH, TPM3, FGF13, LIMS1, STAG1, LDHA, APC, DNHD1, CYREN, KDM6A, CAMTA1, PPP1CB, AIMP2, SUGP2, PPM1L, CASQ1, PPP3R1, PAIP2B, GGNBP2, ZMYM4, NCOA1, RAP1B, CARS2, ATP5PO, KDM5A, ASTN2, PLIN4, VPS13A, BACH1, NSF, KLHL31, DDX24, IDE, LNPK, PPFIA1, MYH7, DHX29, BIRC6, AP4S1, DIAPH2, RETREG1, SFXN4, UQCRH, SDCCAG8, SLC19A2, UMAD1, ULK1, PPP3CB, MYL3, GMPR, RNF169, NUP98, HBB, NDUFAF6, IGFN1, H3-3B, EYA4, PTPN14, CYCS, ATP5F1A, GREB1L, PTPN3, KCTD8, PSMA1, SRSF1, CENPP, CHTOP, ACACB, PIR, ATF2, ASAH1, PKIA, KLF10, GRIP2, RAPGEF6, ACTN2, CALM2, MFF, ASB5, CKMT2, RPS8, FAM53B, ADAM17, SENP5, CTNND1, IKBKB, CEP95, MICU1, MYH2, GBF1, MAT2A, ARID5B, SMAP1, PCGF5, NBR1, SMARCD3, CYLD, SEPTIN7, FBXO28, CDK19, DCAF6, YBX1, HNRNPM, EEF2K, TMTC1, MYBPC2, KLF13, NBAS, PIK3CB, USP45, OSBPL1A, DYM, MAPK8, SBK1, SARNP, PALMD, PHYH, THOC2, RPS11, RPL12, SELENOW, NIPBL, CAPN7, ENOX1, DDX46, DST, SMG5, RPS27A, PRKACA, CWF19L2, CTDSP2, UQCRB, RBMS3, URGCP, PIBF1, IGF1R, NAA50, OGA, ABRA, TMED4, PFDN1, ALPK3, ATXN10, ARL17A, ARHGAP32, RPL39, RNF144B, TTC17, TMEM38A, GABPB2, LATS2, LARP1, CLIC5, DYNLT1, GNB1, RPS28, HSPB6, FCHO2, CPEB4, NUP214, RAB6A, TIAL1, RMND5B, STAC3, RILPL1, ANK1, BDP1, RRAD, DAPK3, ATP5MJ, RAB11A, INSR, SLC8A3, NFIB, NEB, BEST3, RB1CC1, STRIT1, ST13, RICTOR, EXOC6, USO1, VAPB, PRRX1, ZNRF1, SNX4, NEK1, COQ9, SMAD9, ASH2L, FBXW7, SLN, CYTH1, MAML3, SMTN, CBR4, MYOD1, HSPB8, EEF1G, GIPC2, TNNI2, NUP107, PKDCC, DAB2IP, SUCLG1, SEMA6C, MLYCD, SSBP3, UQCRFS1, SLC47A1, CDK13, NEURL1, BCO2, NRAP, WTAP, STAT3, GAB1, FCHSD2, CNNM2, KCNS3, SPG7, DAG1, IP6K1, HIBCH, GBE1, EIF4G1, OTUD4, LMCD1, PLN, PAN3, DHX32, ASB18, SETBP1, FAF2, SNX6, SMPX, VPS53, FLRT2, KLHL33, SBDS, FANCC, MYLIP, TFEB, MROH7, CAT, FTL, MT-CYB, VMP1, PPIL2, GOLGB1, CRLF3, PABPC1, PLEKHM2, MYL12A, CCT4, AMOTL1, TXNIP, HMGN2, KLHL41, TMEM259, RPLP2, KIF1B, HADHA, AVIL, PREPL, G0S2, SGMS1, ABCA1, SCML1, HBA2, ASXL1, CASQ2, ATAD1, POPDC1, SLC22A3, ANKRD1, FBXO34, COBL, RTF1, PTMA, TOMM7, SETDB1, STAG3, SH3BP5, PHF3, LONP2, ISCU, NDUFA10, IP6K3, RNF34, EIF1, ATP1B4, HECTD4, ZCCHC7, ATP5MK, KANSL1, CREB5, CRYAB, PPM1B, LCORL, NMRK2, IL6R, SLC20A2, NKAIN2, SLC16A10, ATP5PB, SCAF11, ANKUB1, MYO18B, SEC11A, GATAD2B, NARS1, FBXO40, SLC25A12, ZNF710, PER1, KPNA6, ZFYVE16, UGP2, CREBRF, MRTFB, USP25, XIRP2, ARFGEF1, ANKRD11, MARF1, CDC27, DNAJB1, CIAO1, LMO7, RPL13, GPBP1L1, FHL1, FGD4, TRAK1, ERBB4, RPL41, SLC35F5, MAP7D1, ATP5ME, PSEN1, RPL34, PHF21A, MRTFA, EXOC4, TCF4, TNNC1, ABCA10, FABP3, TNNI1, CCNT2, DMTF1, RALGAPA2, FHOD3, APPL2, KTN1, ARHGAP35, ECPAS, RRAS2, FTH1, SPATS2, VPS8, FBXO9, BARD1, FHIP1A, TMEM117, ACADVL, CDKAL1, TBC1D22A, CAND2, GALNT2, USP54, ERI3, AMPD1, PWWP2A, DAPK2, CALM1, ERP44, ACTC1, ESYT2, HOMER2, LPCAT3, POLA1, TAF15, ACO2, CELF2, CCSER2, PCYT1A, FILIP1L, JAK2, ANKRD13C, TFCP2, FNDC3B, TBC1D8, GSN, TFDP2, COL4A3, RPL7A, TPM2, METTL16, HDAC9, NDUFS8, MFN1, SCMH1, DRC8, BAG3, CADM1, PNPLA7, SMTNL2, GTF2IRD2, SNTA1, HSPB1, MBNL2, ATP5F1D, PMP22, PARD3B, TNRC6B, UBR2, GBX1, CRIM1, AUH, ELL2, RPRD1A, DIP2B, AP3B1, RTTN, LTAP1, ZFPM2, PTRH2, SAMD4A, ZNF586, POGZ, IST1, UBXN7, PIP5K1A, DIS3L2, CEP85L, NBEA, UBE3A, NHLRC2, MAPKAPK2, EIF4E, RDX, RIF1, TLE5, SH3RF3, PSMD3, PLIN2, ANK3, ARHGAP10, MICOS10, TPM1, GPAT3, LRRC38, SUPT3H, SFMBT1, KIAA0586, CDC37L1, EPB41L5, MAPK6, WDPCP, TTC3, UBE2D3, MAD1L1, EHBP1, HNRNPU, KLF9, AVL9, MITF, ECH1, MYO9A, RPL17, COMMD1, AMY2B, MYBPC1, PLD3, TTC21B, TCAP, DNAJC11, SAR1B, ZNF213, SLC44A2, NSMCE2, SGCD, COA1, EIF4A2, SMG1, CUL4A, ZC3H7A, CAMK2D, ZFHX3, ANO6, UBE2W, SSPN, MRPL1, TNRC6C, NFIX, NUDT3, CCDC66, VWA8, COX6A2, NT5C3A, NDUFB2, NDUFAB1, ZBTB16, UQCR10, KPNA4, DENND2C, SOX6, HDAC4, MAPK14, CA3, SPTB, ADGRA3, MLIP, LIN52, DIP2A, TOP2B, MACO1, MTX2, PFKM, RPS27, RPS6KA5, PFKFB3, ILKAP, NRG4, ATP5MC3, FBXL20, HECTD2, ATP1B1, UBE2H, NR4A1, MICAL3, OPTN, PFKFB1, RORC, BIN1, MED4, TRA2A, SF1, TMEM120B, ITGA7, FILIP1, WASHC4, SIX1, TRIP11, RPL9
